Paper: PMC6409430
Gene lists read by software from the paper's tables and supplementary files (Rummagene). Names were converted to human gene symbols, whatever the organism studied; row order is not kept.

Column: mmc2.xlsx-BBB_subset-Unnamed_2; mmc2.xlsx-BBB_subset-Unnamed_7
Caption: BMECs cultured for 1 day under static conditions and 14 days under constant perfusion (**Table S1**)  Table S1. Global RNA Expression in IMR90-4-Derived BMECs Cultured in Channels for 1 Day under Static Conditions and 14 Days under Perfused Conditions, Related to Figure 2
Genes (14): ABCB1, ABCC1, CAV1, CDH5, CLDN5, LRP1, MFSD2A, OCLN, PECAM1, SLC2A1, SLC3A2, SLC7A5, TJP1, VWF
